Paper: PMC2972245
Gene lists read by software from the paper's tables and supplementary files (Rummagene). Names were converted to human gene symbols, whatever the organism studied; row order is not kept.

Column: 1472-6793-10-21-S1.XLS-Sheet1-Supplemental_Table_S1_Genes_dysregulated_in_DIO_zebrafish_OF8w_vs_OF1w
Caption: analysis using Agilent Zebrafish DNA Oligoarrays of visceral AT from zebrafish overfed Artemia for **1**  Additional file 1Supplemental Table S1. Genes dysregulated in DIO zebrafish (OF8W vs OF1W)  Click here for file
Genes (166): ISM1, VIL1, NME4, RASL11B, SF3B5, GC, ATAD2, CRABP1, EHHADH, FGG, DAZL, ACOD1, SULT1A3, GPX4, FSD1, NCK2, METTL25, CES1, FKBP11, DPYD, SRD5A2, TUBA3D, ABCC2, CBS, MNX1, ACSF2, ALLC, GPR173, GYS2, GUCA1A, NUP88, AMY2B, KRT17, GGCT, CYP26A1, FGB, LRPAP1, LIPA, CYP3A5, GPX1, UPP2, AFMID, MFAP4, TCIRG1, CDH11, TRAM1, PDIA6, F7, CLDN6, DDX11, ACOX1, UPB1, SLC26A3, CP, GSTO1, SLC25A43, SOX3, NR1H4, DIO2, STAP2, STAC, ETNPPL, MYCN, BAIAP2L1, APOH, HSD17B3, TM7SF2, GADD45G, TM4SF5, OLA1, CPA2, LDB1, FZD8, AMBP, PCK2, CEP41, RDH16, HPX, TSPAN33, EFHC1, MB, SERTAD2, DES, LYZL2, CAPN9, PER1, PBLD, CLDN4, FTCD, C8A, ERO1A, MAL, PLIN2, ACTA2, TYRP1, PLG, ORAI2, F2, TAT, APOE, FGA, TBC1D8B, F5, TEKT1, PAH, C8B, PLA2G12B, SERPINC1, SULT2B1, TCN2, NR1D1, C9orf72, HSD17B4, CAT, FGFR1, HLA-DQA1, KRT5, IGFBP1, PYROXD1, GJB1, C6orf58, APOA1, PTGDS, ELOVL6, SERPIND1, HSD3B7, SCP2, WFIKKN1, CYP8B1, AGMO, TNNT3, IGF1, GRIN1, SLC39A1, PDCL3, CES2, SEMA3A, CD9, LIPC, CFAP263, CRY2, SLC6A3, VSX2, TMPRSS2, FADS2, SLC6A13, CLIC6, G6PC1, MXD3, GPT, DNAJB13, TGFBI, PLA2G4C, SYCP3, SOX1, GSR, BMAL1, OCLN, HNRNPA0, GATM, C3, GLOD5, KCNK1, SAT2, TF, PRR15L

Column: 1472-6793-10-21-S2.XLS-Sheet1-Supplemental_Table_S2_Genes_ameliorated_by_CR_in_zebrafish_DIO
Caption: in the development of obesity-related complications such as cardiovascular diseases, insulin resistance and cancer [**2**]  Additional file 2Supplemental Table S2. Genes ameliorated by CR in zebrafish DIO (CR2W vs OF8W)  Click here for file
Genes (225): NR1H4, VEGFA, AMBP, METTL26, TF, PFKFB4, GALK1, MAK16, NQO1, TENT5C, CD9, VANGL2, DRAM1, GTSF1, NME4, NEUROD1, IGF1R, CPEB4, EHHADH, ARNT2, AMY2A, SAT2, SOX7, SERTAD2, BRMS1, CACNA1C, SLC1A4, LIPC, ALLC, F7, ANKS6, BBS7, SLC12A3, DPYD, FECH, POU5F1, GRHL3, STAC, CITED2, TRIM36, CHRM2, DPYSL5, MEF2A, PAH, GPR173, LRRC59, GC, GSR, ACBD4, FGA, GK, CTRB1, GPX1, CFL2, CPA5, FTCD, STRBP, CAPN9, IARS1, CES1, RSAD2, GADD45G, NSA2, ANP32B, CELA1, TSKU, SOX1, ACBD3, F5, CBS, LYAR, CPB1, SNRPD3, PROX1, STAP2, FAM234B, TNNT3, TM4SF5, C8B, DNASE1, CP, FGFR1, SEMA3A, ELOVL2, COL1A2, LHX3, NUP88, C6orf58, HSD17B3, CPA2, TMPRSS2, HPX, GPR137C, PBLD, ORAI2, DBI, KRT5, PNO1, ADAM8, DNAJC3, RALGPS2, RDH16, MAPK13, LDB1, CBR4, INS, SERPIND1, WFIKKN1, SERPINC1, CYP26A1, HGD, ANXA3, TRAM1, RAB3D, FKBP9, ETNPPL, SLC6A3, DIO2, EEF2, CDKN3, NPDC1, F2, PLA2G4C, GUCA1A, FGB, GRIN1, KPNA2, PDIA4, TGFBI, FGG, CLDN6, MNX1, RRM1, DRD3, TCN2, RIC8A, IGFBP1, PLA2G12B, GATM, SLC26A3, SMC2, APOA1, UPB1, C3, TYMS, TXN, COLGALT2, LYSMD3, VIL1, SND1, GJB1, GDA, CYP3A5, POU4F1, TRMT10C, PCK2, CYP8B1, C8A, PLG, ATP6V0C, ACOD1, CYP27A1, SPATA2, DHRS4, IGFBP2, TSPAN33, F10, MAF, ALDH8A1, IMP3, P2RX4, SF3B5, RAB3C, TPM4, GNAT2, CEP41, CAPRIN1, COL1A1, GYS2, NCK2, SDR16C5, CSF1R, NR1D1, LUM, SRD5A2, METTL25, AMY2B, CLIC6, TSPAN13, CYP19A1, OPN1LW, SPRED2, UPP2, APOE, BCL6, TAT, FADS2, KCNH6, MYCN, MCOLN2, CES2, AFMID, GGCT, SLC38A3, CTH, PRSS3, SLC25A52, MMP9, GBP2, ELOVL6, AHCY, SC5D, MFSD2A, ARHGEF39, PRR15L, KCNK1, NCAPD3, DHCR7, SERP1, MX2, STAT4, RHOV, ITPK1, PABPC4, BLVRA

Column: 1472-6793-10-21-S3.XLS-Sheet1-Supplemental_Table_S3_Genes_dysregulated_in_DIO_rat_GSE8700
Caption: RankProd and identified genes that were differentially expressed in mammalian obesity. RankProd identified 461, **3**  Additional file 3Supplemental Table S3. Genes dysregulated in DIO rats (GSE8700)  Click here for file
Genes (445): RIBC1, MEOX1, STC1, FBXO42, STAP2, AQP4, RHBDF2, TOP1MT, PCDH17, PRKAG2, TMEM126B, LEPR, TTC28, RELCH, FAR1, OLFM3, LRRC19, SLC38A3, MYLK2, SRARP, SNX8, TLN2, KCNMA1, BAG3, AGPAT3, TMEM252, STARD7, TIAM1, FBXO36, RHBDD1, TNNT1, UBL5, PCBP3, FAM3C, DCTN6, PNLIPRP2, CLSTN3, PCDHB6, MATK, PDE8A, SLC15A1, MAGEB16, EXOSC4, HGFAC, EXTL1, UBA7, SLC47A1, OMG, AFTPH, PLLP, MAP3K3, IL36RN, MAU2, SYT7, BASP1, SPP1, TBX5, PPFIA3, CNKSR2, C11orf65, VPS33A, TNFRSF1B, FAM168A, TRMO, FABP1, H2AC8, KCNC3, PACRGL, CYP2F1, KCNA6, UPB1, ZNF667, ADGRB1, SGIP1, SBSPON, NSRP1, MYLK, BAIAP2, ANKRD60, CBR1, KHDRBS2, TRDN, PER1, SQLE, ESR2, ABHD12, DEFB119, C4orf46, ADGRL2, IGFBP3, HEBP2, GRM1, SCTR, F8, SDSL, TSNAXIP1, PRB4, SIM2, GGPS1, FETUB, CPNE5, RGS1, METTL18, PLAC1, PRRX1, GMFB, SAMD12, COL11A1, TOX3, AGTPBP1, ISY1, TP63, MED21, STOX2, SIRT6, SOX11, ADM, SERPINB4, CYP11B1, RALYL, ANKIB1, HAPLN1, SHISA3, CCKAR, DGUOK, SOX17, SH3GL2, FGG, PLXNB1, ABO, PRICKLE1, CYP3A4, INTS6, SKA1, PLIN2, CTRB2, MDM4, MERTK, MMP9, SOX2, KATNAL1, SEMA6C, TAOK3, LMOD3, MIX23, FABP9, GALNT13, ATF3, SCARF2, CHRNA3, BRCA1, TP53INP1, KLF5, KCNK12, ZNF444, NOSTRIN, RDX, FAM131B, CEACAM3, GZMH, CLCF1, TAFA5, KNSTRN, CELA1, AAK1, ACR, FAM209A, ELOVL3, FAM20C, GRM6, PHLDA2, CREB1, ALG3, EPHA7, PRICKLE2, SGSM3, PITX2, ARHGEF5, GPD1, BCL11B, DPF3, AFG2B, TGFB1, CLDN1, TACC3, TTC39B, STAG2, RAPH1, RIPK4, NPAS2, AGTR2, LRRN1, SLC22A3, SDCCAG8, DTNB, NLGN3, POLK, LTN1, PPP2R5C, CDC42BPB, HOXC4, SERPINA6, APOA2, PALM2AKAP2, UBE2G2, CEP72, ARL4C, PEX1, DMGDH, ATP1B1, LRP5, CACNA1I, ECEL1, CADM4, KIF5C, SFRP2, SPINK1, GYS2, RAB22A, TBC1D8, CASR, ZFAND2A, KLC1, CHCHD4, TMED6, KLF15, PLPPR5, HPGD, PDZK1IP1, HTR2A, TBATA, TRIM54, SLC31A1, EEF1A2, CDKN1B, PCDH8, LCN1, GAD1, PTH1R, SYNJ2, DLX1, ATRIP, TSC1, PIH1D2, MGLL, EGR4, NOXO1, FGFR2, OXA1L, TFDP2, GRIN2D, AGXT, LDHC, CD5L, NMU, MTTP, MAK, RASGEF1A, JUND, MON1B, MOCS3, CYP3A7, FGB, CUZD1, MRS2, TREM2, ANGEL2, C4BPB, CPLX2, KRT34, PILRA, CDT1, ABCB1, RNF138, KCNN4, ZNF672, MSTN, BLNK, STMN2, CCDC74B, PLA2G1B, PIERCE1, FAM219A, FZR1, ZNF644, ATP2B3, ONECUT1, HAPLN4, IRAK1, SPINK8, DIO2, TUFM, PCK2, ZCCHC3, MMP19, CPEB3, CCNB1, CLDN8, ARHGAP9, RAVER2, GSTT1, ZNF689, RNF128, DISP1, IQUB, TCF20, UBQLN3, SMAP2, RSPH3, SFTPA2, IRAK4, RALBP1, CENPT, FHL2, ASPM, ASNSD1, RCBTB2, SCD, UNC5C, APOH, SAMD11, DNMT1, IKBKB, POLR1G, USP7, HES5, GRIP1, LIN7A, POF1B, TSKS, P3H4, NSG2, DLG3, XPNPEP2, PRND, ATF7IP, CR2, CRH, SPOCK1, HSPBAP1, SIPA1L1, LRRC49, RPUSD3, WNT8B, RCOR1, IL13RA1, KCNK6, AZIN1, ORC6, SRD5A2, LCN2, SHPK, SLC25A25, KCNE2, PLEKHO1, IGSF1, ACTR3, AEN, FCGR2A, PEX6, WNK4, ZFPM2, CDKN2A, LACTB, GPNMB, AGL, MYH4, MND1, SPP2, POLR3B, ANKRD13D, WDR41, HPX, APOC2, THY1, SPOCK3, NEO1, MAPK8, OXT, ATG7, STAP1, TMEM170B, FLT3, NUP50, CLU, MAD1L1, NDP, VPS37B, SCN1B, RNF41, BCL2A1, IFFO1, INO80B, CYCS, MBNL3, HPS4, PAX1, ODF2, WDR37, AKIP1, TIMP1, DNM3, GOLGA3, SLC6A11, AMMECR1L, CRACDL, DYNC1I1, CRTAC1, CASP3, SLC1A6, DNASE1L3, ZMAT5, H2BC14, C8A, CPA1, AKT1S1, CALCRL, ZC3H8, UBTD1, CADM3, DNAJC6, RASSF4, DTWD1, RBM18, ZNF771, BTBD8, RPL37, SNTG2, FUT9, APOC1, NKAP, KALRN, PLAAT5, NAALAD2, H2BC12, RNF187, TCOF1, FABP3, WFIKKN1, NGFR, FSAF1, HOMEZ, AKR1D1, MT1F, LYL1

Column: 1472-6793-10-21-S4.XLS-Sheet1-Supplemental_Table_S4_Genes_dysregulated_in_DIO_mouse_GSE11790
Caption: using RankProd and identified genes that were differentially expressed in mammalian obesity. RankProd identified **4**  Additional file 4Supplemental Table S4. Genes dysregulated in DIO mice (GSE11790)  Click here for file
Genes (361): RAMP2, TKT, USP9X, EDEM1, FBLN2, FRAS1, ITGB1, KLF6, CUL3, SCYL2, NEDD4, DPP4, SERINC1, USP15, OTUD4, ZC2HC1A, APOA2, TIPARP, ANGPTL4, DYNLT3, NDUFB9, GDE1, CANX, KCTD12, SORBS1, CCL19, JADE3, FABP1, DDX3X, WWC2, NRP1, ARHGAP29, RP9, PALLD, VGLL3, WWP1, PYCR3, SERPINA1, MEST, TRIP12, SPP1, UBR5, SLAIN2, F2, FGF1, ERMP1, CXADR, TST, EDNRB, REG1A, ALDH18A1, MID1IP1, JADE1, DNAJB4, HSP90B1, SH3BGRL, CD36, DNTTIP2, DIPK2A, OXCT1, TCEA1, EFNA5, SCD, CLTC, WWTR1, APP, CAV1, GAPDH, FBXO21, HIF1A, PEBP1, KLHL9, GDF15, SYNGR1, PIK3C2A, PYGL, KIF5B, CYP51A1, GHR, NFATC3, NAB1, FGA, ELL2, TTR, HNRNPA3, NCKAP1, MLX, NAP1L1, PJA2, ADAMTS1, PHF8, FAR1, SETBP1, FAM107B, GPD1, NEXN, FASN, MATR3, FNDC3B, TNPO3, ACBD5, NAE1, MVD, SRP54, PDK1, PMVK, GPBP1, PFKFB3, PTGES2, OSBPL8, CCDC80, NCOR1, ZBTB20, ELOVL6, BCLAF1, SORL1, KLF7, GOLGA4, JAM2, SCOC, NCEH1, GPD2, IGFBP5, CRNKL1, IQGAP1, LDLR, ADGRF5, CAV2, KRIT1, ALDH1A1, EPRS1, ABI2, ARPP19, NR3C1, TPM4, MMUT, VIM, SLC2A4, STEEP1, PBX1, GPRASP3, HIPK3, CEBPD, LPGAT1, PDK4, FBXO11, ST3GAL6, CCNG1, HMGCS1, SPTBN1, ACADM, PALM2AKAP2, PPP1CB, MAN2A1, ZDHHC2, HS3ST3B1, PRR5, SERPINF1, MMP12, RBMS1, THRSP, SSH2, IGF2R, MMP9, HOXB6, SIPA1L1, NID1, MTMR6, LUC7L, NCK1, FCHO2, CLIC4, FNBP1L, CLK1, ABCG1, BLTP3B, RNF2, GMFB, CCDC3, PC, TMEM184A, EIF4A2, DOCK7, CCL22, ALB, ANLN, CDC50A, PPP4R3B, GNAI1, EFR3A, PTGES, JMJD1C, MYCBP2, SH2B2, FXR1, ABCG5, DKC1, EIF3A, ISYNA1, LRRC58, USP47, MARCKS, NUBP2, NUDT21, LAMP2, ZWILCH, ANAPC4, TAOK1, S100A6, GRB14, SMARCA5, KLHL24, GRB7, SPARC, EIF4G2, FBXL3, SUCLA2, STXBP3, KRCC1, GCNT2, TRPS1, EIF2S2, PNN, TCF4, PRKD3, VLDLR, HSP90AA1, ODR4, HK2, XIAP, PKP2, LBP, DARS1, BSCL2, GLS, PHLDB2, PNPLA8, SLC39A8, USP16, SLC25A1, COPS2, PIK3CA, ARHGAP18, CROT, EPS15, PCK1, PPP3CA, DBT, SEMA3C, APBB2, NCOA2, VPS41, DGAT1, ATP5ME, GLUL, CERT1, GOLIM4, DSE, PHIP, EPB41L4B, ABCE1, LARP4B, RNF128, FLRT2, GPLD1, KIFAP3, C9orf72, ANXA2, GSN, SSB, MBNL2, NAA50, TIMP3, RARRES2, IGF1, SEC62, TPH2, ITFG1, MEF2A, RGS11, ACTR2, EIF3J, RNF19A, MBNL1, DYNC1I2, PGGT1B, ROCK1, SEC63, SLC40A1, ANXA5, FAM199X, CCPG1, PTBP3, PRPS1, CYP4V2, CCDC39, ARHGAP12, WASHC5, SNCG, PTPRG, PRKAR2B, MC2R, FAM20C, CAPRIN1, PFKL, GOLGA3, SDC2, KPNA3, BMPR1A, PMM1, STIM2, PPP1R3B, SRSF5, ANKRD17, ARAP2, MSRB1, NR1D2, EIF5, SEPTIN7, ADAM9, C1S, ME1, CCL5, SLC2A2, PLD1, CSDE1, LGALSL, LPL, CAPN7, CDC73, STK40, NEK7, TJP1, BCAT2, ENO1, NAV1, PDHA1, TBC1D15, PYY, LSS, REEP5, PID1, FMR1, DCN, PRELP, ATP6V1A, ZHX1, LIMA1, ASAH2, COPG2, POLR1F, UPF2, BCAT1, JAK1, SENP6, ANXA1, SBK1, CCAR1, IVNS1ABP, ZC3H11A, SFTPA2

Column: 1472-6793-10-21-S6.XLS-Sheet2-Unnamed_1
Caption: using RankProd and identified genes that were differentially expressed in mammalian obesity. RankProd identified 4**6**  Additional file 6Supplemental Table S6. Genes differentially expressed in visceral AT in the same direction in at least two obesity models  Click here for file
Genes (38): FGF1, F5, C3, PLIN2, APOH, CYP3A4, COL11A1, ANLN, SLC2A2, F2, C9orf72, SPP1, ALB, IGF1, STAP2, SLC39A8, GYS2, BCAT1, RASL11B, RGS11, AMBP, PCK2, C8A, FGB, SERPINC1, KRT5, LCN2, HPX, TYRP1, CYP3A5, UPB1, XPNPEP2, WFIKKN1, RNF128, FABP1, FGG, HGFAC, FGA

Column: 1472-6793-10-21-S5.XLS-GSE15524_txt-Supplemental_Table_S5_Genes_dysregulated_in_obese_human_GSE15524
Caption: identified genes that were differentially expressed in mammalian obesity. RankProd identified 461, 364 and 3**5**  Additional file 5Supplemental Table S5. Genes dysregulated in obese humans (GSE15524)  Click here for file
Genes (352): FABP7, DNAH5, CBFA2T3, SLC5A3, IL13RA2, CALB1, EVA1A, MAGEC2, CES3, CYP3A4, ZBTB10, ACSBG1, PSKH2, RAB35, HSD17B2, LMTK2, LILRA2, DNAH7, PTPRZ1, ATN1, SECTM1, RBFOX1, TRMT2B, PIK3AP1, KCNQ3, EVPL, GUCA2B, RFX2, NEFH, KCNJ16, RBMXL2, KRTAP3-1, XPNPEP2, STK31, C3, SLC7A11, GSTA1, ZFP64, GSTA3, MAP3K19, CDX1, CLDN3, BARX1, KCND2, PDPN, MYBPC1, CBLN1, EMILIN1, FUT3, CTSE, FGL1, ENOX1, CMTR2, HDAC1, HGFAC, WFDC2, GPM6A, PRSS8, PDP1, MT1H, RHD, RBP1, SULT2A1, BAIAP3, CGN, BMP5, ALOX15, PAGE1, MPZL2, PAGE4, HDHD2, TRO, NAP1L2, NAA11, HPR, CDH8, KLHDC8A, TMPRSS3, H2AC15, CKMT1B, SENP1, GALNT14, PDCD1LG2, TEF, BMP4, WARS2, HSD17B6, SLC38A7, ABHD13, STAG1, ITGA2B, TEX12, LAMB1, LRRN2, TULP4, PIF1, FGD1, KCNE4, KRT19, CPA6, RASL10A, CYP3A5, PRPH2, SLPI, CELA3A, QPCTL, PGM5, CST6, BRDT, H3C1, DCDC2, ISL2, TPD52L1, FHL3, IRS1, PLA2G2A, PSD2, CD1E, PDCD4, CTSW, LUZP4, RXFP1, EPS8L1, BCO2, BMP3, KIF4A, ANXA8L1, ZNF329, SLC7A2, LAMC2, RADX, TNFSF11, EPCIP, CFB, HEY1, WIF1, SARDH, MFAP3, ABHD17B, PDE1B, RYR2, ATG2B, CSRP3, CWF19L1, NRCAM, GTF2I, SLC6A3, ADORA2B, RANBP17, DEPDC1, SNTG1, HTN3, MYL7, RPRM, VSNL1, LY75, FGF9, TGM1, TPM1, FGF1, LRP2, SLF2, ENPP5, KRT86, SPAG6, KCNQ2, FPGT, SERPINC1, LGALS2, AMBP, BCAT1, ANXA13, GOLGA2, KISS1, MT3, TSC22D4, TYRP1, ING2, WNT2B, APOC3, CAMKK1, SPEF1, RINT1, LGALS13, STAP2, INVS, LHX1, FABP1, KRT13, CAMK2N2, COX7A2L, KRT5, TMSB15A, GPC5, CDCP1, UHRF1, KLK5, MYT1, ADAP1, DNAJC12, NR0B2, CORT, BCHE, PROZ, NPDC1, PPM1E, COL17A1, RAB17, ESRRB, RGS11, CYP2J2, CGA, NUDT11, F5, MAB21L2, ZFP30, ITLN1, CNOT3, SLC39A8, PROCR, CCR4, CLDN2, DDAH1, C4A, ADRA1D, ZNF365, MUC16, REG1A, ANKRD2, PRDM16, HAP1, CRCT1, RTKN2, VTN, PLA2G15, VGLL3, CFC1, NGF, HAVCR1, CGNL1, ERG, PASK, DPPA4, CLIC3, IL13, TTPA, SPANXC, MOGAT2, LY6H, CPB1, MAGEA12, TNNT1, SLC10A2, ADAM18, CASR, NANOG, GIT1, UPK3B, KLK4, KIR2DL4, CLUL1, MGARP, ZNF551, CYP21A2, DNAH9, SAGE1, ELF5, CCN4, ST6GALNAC1, DSC3, GDF11, SLC39A4, TMEM144, ARSJ, KLK11, MCF2, RLN2, GATM, TNNI3, COL9A3, SH3GL3, DSC1, NXPH1, ALB, PCDHB4, BUB1B, PSG6, CRLF1, CCIN, MLANA, EDN2, CDKL2, FSCN3, PBK, XRCC2, ARL14, SLC2A2, RGS4, DMKN, TAC1, CRISP1, PTGIS, AKAP5, RASSF7, RAMP1, UPK1B, APOA5, RASL11B, CXCL6, DAZ1, SPAM1, AGR2, MCTP2, RNF39, ODF1, CYP4F2, RNLS, CHGB, LCN2, KLK13, BCAS1, ANLN, KLK7, TAC3, ADGRF1, SERPINB3, KRT8, SET, DPYSL5, STAP1, CD274, NEBL, LSAMP, ABAT, ISL1, FFAR2, CACNA1G, H4C13, SHISA5, RFX4, NECTIN2, HAS1, PODXL2, TMEM98, MYH8, ULK4, COL11A1, AQP9, TFPI2, KRT18, MAST2, CLIC5
